Paper: PMC12083169
Source: Rummagene, which extracts columns of genes from supplementary tables. Genes are given as human symbols even where the study used another organism, and not in the table's order.

Column: 13578_2025_1386_MOESM9_ESM.docx-0-Gene
Genes (6): GAPDH, HK2, HNRNPC, LDHA, PDK1, SLC2A1

Column: 13578_2025_1386_MOESM9_ESM.docx-1-Name
Genes (9): CD274, CELF2, CTLA4, GAPDH, HK2, HNRNPC, LDHA, PDK1, SLC2A1
